Paper: PMC9456089
Gene lists read by software from the paper's tables and supplementary files (Rummagene). Names were converted to human gene symbols, whatever the organism studied; row order is not kept.

Column: ijms-23-09843.nxml--Unnamed_1
Caption: whole blood in the ASD compared to the control group, with padj < 0.05 (**Table 2**)  Top transcripts showing differential expression in whole blood RNA sequencing. RNA-seq reads are shown for children with autism spectrum disorder (ASD; N = 8) vs. neurotypically developing children (control; N = 9) with adjusted Padj < 0.05. Padj and p.-values were obtained using DESeq2 (see Methods). The genes are arranged by increasing adjusted p values (Padj). FD, fold difference (ASD vs. controls). Gene names in bold fonts indicate the genes validated as dysregulated by real-time qPCR in the combined Israeli and American cohortsENSG00000149131ENSG00000183690ENSG00000168062ENSG00000117399ENSG00000150337ENSG00000125148ENSG00000187608ENSG00000116663ENSG00000277147ENSG00000160932
Genes (9): BATF2 CDC20 EFHC2 FBXO6 FCGR1A ISG15 LY6E MT2A SERPING1
